Paper: PMC11906795
Gene lists read by software from the paper's tables and supplementary files (Rummagene). Names were converted to human gene symbols, whatever the organism studied; row order is not kept.

Column: 41598_2025_92750_MOESM2_ESM.xlsx-comb2least-Gene_refGene
Genes (26): MAGI2, GRM8, RGS6, TMX3, SELENOF, LHFPL3, CNIH3, ASIC3, ITIH5, FHIT, BICC1, TMEM132D, LRRC3B, ASAP1, ASPG, IMMP2L, WWOX, MACROD2, ANKLE1, LINGO2, PTEN, PIGU, NRG3, DMD, TRHDE, RARB

Column: 41598_2025_92750_MOESM2_ESM.xlsx-comb2least-GENE
Genes (23): LINGO2, MAGI2, ASAP1, PIGU, ITIH5, FHIT, ANKLE1, ASPG, LHFPL3, WWOX, MACROD2, NRG3, GRM8, DMD, TRHDE, RGS6, BICC1, CNOT1, LRRC3B, IMMP2L, PTEN, TMEM132D, ASIC3

Column: 41598_2025_92750_MOESM2_ESM.xlsx-comb3least-Gene_refGene
Genes (22): PTEN, RGS6, ITIH5, TMX3, MAGI2, DMD, LINGO2, CNIH3, ANKLE1, PIGU, WWOX, LHFPL3, TMEM132D, MACROD2, ASIC3, BICC1, ASAP1, FHIT, GRM8, LRRC3B, IMMP2L, ASPG

Column: 41598_2025_92750_MOESM2_ESM.xlsx-comb3least-GENE
Genes (21): ITIH5, FHIT, WWOX, DMD, LHFPL3, GRM8, LINGO2, RGS6, BICC1, ASAP1, IMMP2L, LRRC3B, ASIC3, ANKLE1, ASPG, MAGI2, MACROD2, TMEM132D, PIGU, CNOT1, PTEN

Column: 41598_2025_92750_MOESM2_ESM.xlsx-comb4least-Gene_refGene
Genes (15): LRRC3B, ASPG, ASAP1, CNIH3, TMEM132D, LHFPL3, LINGO2, DMD, PTEN, GRM8, IMMP2L, RGS6, TMX3, MACROD2, WWOX

Column: 41598_2025_92750_MOESM2_ESM.xlsx-comb4least-GENE
Genes (18): RGS6, LHFPL3, ANKLE1, GRM8, ASIC3, LRRC3B, MACROD2, BICC1, ASAP1, LINGO2, CNOT1, DMD, TMEM132D, IMMP2L, ASPG, ITIH5, PTEN, WWOX

Column: 41598_2025_92750_MOESM2_ESM.xlsx-comb5least-Gene_refGene
Genes (13): IMMP2L, CNIH3, LINGO2, MACROD2, ASAP1, ASPG, RGS6, GRM8, DMD, TMEM132D, WWOX, LRRC3B, PTEN

Column: 41598_2025_92750_MOESM2_ESM.xlsx-comb5least-GENE
Genes (14): CNOT1, DMD, PTEN, RGS6, LINGO2, MACROD2, GRM8, ASIC3, IMMP2L, WWOX, ASPG, ASAP1, TMEM132D, LRRC3B

Column: 41598_2025_92750_MOESM2_ESM.xlsx-comb6least-Gene_refGene
Genes (10): MACROD2, IMMP2L, RGS6, TMEM132D, LINGO2, ASPG, PTEN, GRM8, CNIH3, DMD

Column: 41598_2025_92750_MOESM2_ESM.xlsx-comb6least-GENE
Genes (10): ASPG, IMMP2L, TMEM132D, MACROD2, DMD, LINGO2, CNOT1, RGS6, PTEN, GRM8

Column: 41598_2025_92750_MOESM2_ESM.xlsx-comb7least-Gene_refGene
Genes (6): ASPG, TMEM132D, CNIH3, DMD, RGS6, MACROD2

Column: 41598_2025_92750_MOESM2_ESM.xlsx-comb7least-GENE
Genes (6): CNOT1, ASPG, DMD, TMEM132D, RGS6, MACROD2

Column: 41598_2025_92750_MOESM2_ESM.xlsx-cutesv-GENE
Genes (18): TMEM132D, DMD, LINGO2, ASPG, MACROD2, RGS6, GRM8, ITIH5, LRRC3B, ASIC3, CNOT1, ANKLE1, BICC1, TRHDE, MAGI2, LARGE1, IMMP2L, FHIT

Column: 41598_2025_92750_MOESM2_ESM.xlsx-debreak-GENE
Genes (20): MAGI2, TMEM132D, CNOT1, ASAP1, PIGU, WWOX, ASIC3, FHIT, ITIH5, ANKLE1, LARGE1, RGS6, LHFPL3, LINGO2, GRM8, MACROD2, PTEN, IMMP2L, ASPG, DMD

Column: 41598_2025_92750_MOESM2_ESM.xlsx-delly-GENE
Genes (22): CNOT1, LRRC3B, GRM8, ASPG, IMMP2L, LINGO2, TMEM132D, LARGE1, MACROD2, PIGU, RGS6, WWOX, ASIC3, ANKLE1, ITIH5, NRG3, FHIT, MAGI2, LHFPL3, ASAP1, PTEN, DMD

Column: 41598_2025_92750_MOESM2_ESM.xlsx-dysgu-GENE
Genes (8): WWOX, ASPG, DMD, PIGU, PTEN, CNOT1, ASIC3, MACROD2

Column: 41598_2025_92750_MOESM2_ESM.xlsx-nanovar-GENE
Genes (13): ASIC3, DMD, TMEM132D, LRRC3B, LINGO2, ASAP1, RGS6, PTEN, GRM8, MACROD2, CNOT1, BICC1, ASPG

Column: 41598_2025_92750_MOESM2_ESM.xlsx-severus-GENE
Genes (23): ITIH5, LARGE1, CNOT1, ASAP1, LRRC3B, LINGO2, LHFPL3, MACROD2, BICC1, TMEM132D, ASIC3, DMD, PTEN, WWOX, IMMP2L, GRM8, ANKLE1, FHIT, NRG3, TRHDE, RGS6, ASPG, MAGI2

Column: 41598_2025_92750_MOESM2_ESM.xlsx-sniffles-GENE
Genes (15): TMEM132D, LRRC3B, ASPG, GRM8, LARGE1, LHFPL3, ITIH5, LINGO2, MACROD2, IMMP2L, DMD, ANKLE1, RGS6, ASIC3, WWOX

Column: 41598_2025_92750_MOESM2_ESM.xlsx-svim-GENE
Genes (13): DMD, CNOT1, IMMP2L, ASAP1, MACROD2, TRHDE, TMEM132D, ITIH5, ASPG, BICC1, ASIC3, ANKLE1, RGS6
